Paper: PMC8883474
Gene lists read by software from the paper's tables and supplementary files (Rummagene). Names were converted to human gene symbols, whatever the organism studied; row order is not kept.

Column: Table10.DOCX-0-Gene
Caption: Click here for additional data file
Genes (19): TUBA1A PHLDB2 UBE2E2 SPINK7 TCP11X2 KRT13 ADAMTS2 SGTB SMAD7 MYC DNAJB5 KRT74 SCGB2A2 ANXA8 OAZ2 CERCAM GAST LAMB1 MXRA7

Column: Table10.DOCX-0-Gene_1
Caption: Click here for additional data file
Genes (18): HOXC12 BPIFB4 WIF1 SPRR1B BBS9 DLX3 MSN MEIS3 SLC39A6 FAP TMEM179 AXIN2 ARHGEF17 USP43 LRRC53 BIRC5 VASH1 CNPY4

Column: Table10.DOCX-0-Gene_2
Caption: Click here for additional data file
Genes (18): DCLK2 UPK3B CYP4F22 NREP PLEK2 BPIFB2 ANXA6 USP26 SOX2 RUNDC3A MMD2 RBFOX2 MSLN VAT1 KATNAL1 ATP6AP2 ADAM19 KLK5

Column: Table10.DOCX-0-Gene_3
Caption: Click here for additional data file
Genes (17): MARCKS SNAI1 VWA5B2 REG3G TIMP2 LY6D ACTL6B ELOVL5 SACK1A DEFA5 REG3A ID1 MAD2L1 ITGA5 CBX1 SFN SAPCD2

Column: Table10.DOCX-0-Gene_4
Caption: Click here for additional data file
Genes (21): MAP1A WFDC2 PRB1 RTL8B WASF1 DDX31 CD59 NDST1 CALY CDH2 VIM GFY CAP1 FTO KIF3C FADS1 YAP1 EHD3 MAGEC1 PCSK1N KRT9
